Source: Rummagene, which extracts columns of genes from supplementary tables. Genes are given as human symbols even where the study used another organism, and not in the table's order.

Genes (1064): ABI1, ABI3, ABT1, ACAA1, ACAP1, ACO2, ACP5, ACTB, ACTG1, ACTR2, ACTR3, ADAR, ADRM1, ADSS2, AHSA1, AIM2, AIP, AKNA, AKR1A1, AKR1B1, ALDH9A1, ALDOA, ALKBH5, ALOX5AP, ANAPC11, ANKRD11, ANKRD13A, ANP32A, ANXA1, ANXA11, ANXA2, ANXA6, ANXA7, AP1B1, AP1S2, AP2M1, AP2S1, APBB1IP, APEX1, APOBEC3G, APOE, AREG, ARF1, ARF5, ARFGAP2, ARHGAP15, ARHGAP25, ARHGAP45, ARHGDIA, ARHGDIB, ARID4B, ARID5A, ARL2BP, ARL6IP4, ARL6IP5, ARPC1B, ARPC2, ARPC3, ARPC4, ARPC5, ARPC5L, ATF4, ATF6B, ATP2B1, ATP5F1A, ATP5F1B, ATP5F1C, ATP5F1E, ATP5IF1, ATP5ME, ATP5MJ, ATP5MK, ATP5PB, ATP5PD, ATP5PF, ATP6V0D1, ATP6V0E1, ATP6V1F, ATP6V1H, ATRAID, AURKAIP1, B2M, BABAM1, BAG1, BANK1, BASP1, BAX, BAZ1A, BCAP31, BCAS4, BCL2, BCL2A1, BDP1, BIN1, BIN2, BIRC3, BLK, BRK1, BRMS1, BST2, BTF3, BTG1, BTG2, BTK, BTN3A2, BUD31, BZW1, C12orf57, C12orf75, C19orf53, C1QBP, C1orf162, CACYBP, CALCOCO2, CALHM6, CALM1, CALM2, CALM3, CALR, CAP1, CAPG, CAPN1, CAPN2, CAPZB, CARD16, CARD8, CASP1, CASP4, CAST, CAT, CBX3, CCDC50, CCDC85B, CCDC90B, CCDC91, CCL5, CCNI, CCR6, CCR7, CCT5, CCT7, CCT8, CD164, CD180, CD19, CD1C, CD22, CD24, CD27, CD2BP2, CD37, CD40, CD47, CD48, CD52, CD53, CD55, CD68, CD69, CD74, CD79B, CD82, CD86, CD99, CDC123, CDK2AP2, CELF1, CFL1, CFLAR, CGGBP1, CHCHD10, CHMP2A, CHMP4A, CHMP5, CHORDC1, CHST12, CIAO2A, CIAO2B, CIB1, CKLF, CKS2, CLEC2B, CLIC1, CLK1, CLTA, CMC2, CNBP, CNDP2, CNN2, CNPY2, CNPY3, COMMD1, COMMD7, COMT, COPA, COPE, COPS6, COPZ1, CORO1A, CORO1B, COTL1, COX17, COX5A, COX5B, COX6B1, COX6C, COX7A2, COX7A2L, COX7C, COXFA4, CPNE5, CREB1, CSK, CSNK1A1, CSNK1D, CSNK2B, CTNNBL1, CTSC, CTSH, CTSS, CTSZ, CXCR3, CXCR4, CYB561A3, CYBA, CYBB, CYBC1, CYC1, CYLD, CYRIB, CYSLTR1, CYTH4, CYTIP, DAD1, DAPP1, DBI, DBNL, DCAF7, DCK, DCTPP1, DDAH2, DDIT4, DDT, DDX24, DECR1, DEF6, DEK, DENR, DERL1, DNAJA1, DNAJA2, DNAJB1, DNAJB6, DNAJC10, DNPEP, DPP7, DRAM2, DRAP1, DUSP1, DUSP4, DYNLL1, ECH1, ECHS1, EDF1, EEF1B2, EEF2, EIF1, EIF1AY, EIF2AK2, EIF2S1, EIF2S2, EIF3E, EIF3F, EIF3L, EIF4A2, EIF4EBP1, EIF4G2, EIF5, EIF5A, ELOB, ELOF1, EMC10, EMC4, EMC7, EML4, ENO1, ENSA, ENTPD1, EPSTI1, ERAP2, ERP29, ERP44, ETFB, EVL, EXOSC1, EXOSC7, EXOSC8, EZR, FAABTP, FAM174C, FAU, FBXO7, FBXW5, FCER2, FCGR2B, FCRL5, FCRLA, FERMT3, FGB, FGD2, FIBP, FKBP1A, FKBP8, FNBP4, FNIP1, FOXP1, FRG1, FTH1, FTL, GABARAPL2, GABPB1, GADD45B, GADD45GIP1, GAPDH, GBP1, GBP2, GBP4, GDI2, GGNBP2, GHITM, GIT2, GLRX, GMFG, GNAI2, GNB2, GNG5, GNG7, GPBP1, GPR183, GPR34, GPSM3, GPX1, GRB2, GRN, GSDMD, GSTK1, GSTO1, GSTP1, GTF2E2, GTF2H5, GTF3A, GUK1, GYPC, H3-3B, H4C3, HADHB, HBA2, HBB, HCLS1, HCST, HERPUD1, HHEX, HIGD2A, HIKESHI, HLA-A, HLA-B, HLA-C, HLA-DMA, HLA-DMB, HLA-DOB, HLA-DPA1, HLA-DPB1, HLA-DQA1, HLA-DQA2, HLA-DQB1, HLA-DQB2, HLA-DRA, HLA-DRB1, HLA-DRB5, HLA-E, HLA-F, HMGA1, HMGB2, HNRNPA1, HNRNPA2B1, HNRNPD, HNRNPF, HNRNPR, HOPX, HSD17B10, HSD17B11, HSF1, HSH2D, HSP90AA1, HSP90AB1, HSPA1A, HSPA1B, HSPA6, HSPA8, HSPB1, HSPD1, HSPE1, HSPH1, HVCN1, ICAM3, ID3, IDH2, IDH3G, IDS, IER2, IFI16, IFI27, IFI30, IFI35, IFI44, IFI44L, IFI6, IFIT1, IFIT2, IFIT3, IFITM2, IFITM3, IFNGR1, IGBP1, IKZF3, IL2RG, ILF2, ILK, IMP4, IRAG2, IRF1, IRF2, IRF7, IRF8, IRF9, ISCU, ISG15, ISG20, ITGB2, ITGB7, ITPA, ITSN2, JAK1, JCHAIN, JPT1, JUN, JUNB, KARS1, KCNN4, KDELR1, KLF6, KRT18, KRT19, KXD1, KYNU, LAMTOR1, LAMTOR2, LAP3, LAPTM5, LAT2, LCP1, LDHA, LDHB, LGALS9, LIMD2, LITAF, LMAN2, LNPEP, LPXN, LRRFIP1, LSM10, LSM2, LSM6, LSM7, LSP1, LTB, LUC7L3, LY6E, LY86, LY96, LYL1, LYPLA1, LYSMD2, MACROH2A1, MAP2K3, MAP4, MAPRE1, MAT2B, MBNL1, MBP, MCL1, MCM5, MDH1, MDH2, MED28, MED30, METTL5, METTL9, MICOS10, MICOS13, MIEN1, MIF4GD, MIS18BP1, MKRN1, MNDA, MOB1A, MORF4L1, MPG, MRPL14, MRPL18, MRPL34, MRPL4, MRPL40, MRPL42, MRPL44, MRPL52, MRPL57, MRPL9, MRPS12, MRPS18B, MRPS18C, MRPS21, MRPS33, MRPS34, MS4A1, MSN, MT-ATP6, MT-CO1, MT-CO2, MT-CO3, MT-CYB, MT-ND1, MT-ND2, MT-ND3, MT-ND4, MTDH, MTHFD2, MTMR14, MVP, MX1, MX2, MYL12A, MYL12B, MYL6, MYLIP, MYO1F, MZT2A, NABP1, NAP1L1, NAP1L4, NAPA, NBEAL1, NCBP2, NCF1, NCF4, NCKAP1L, NCOR2, NCR3, NDUFA1, NDUFA10, NDUFA11, NDUFA12, NDUFA13, NDUFA3, NDUFA8, NDUFAF3, NDUFB10, NDUFB11, NDUFB2, NDUFC2, NDUFS3, NDUFS6, NDUFS7, NDUFV2, NEDD8, NEK6, NFE2L2, NHP2, NIFK, NIPA2, NME1, NMI, NOP10, NOP53, NOP56, NOP58, NOSIP, NPC2, NPM1, NR4A1, NR4A2, NSA2, NSRP1, NT5C3A, NUB1, NUCB1, NUDC, NUTF2, OARD1, OAS1, OAZ1, OSGEP, OST4, OSTF1, P2RX5, P4HB, PA2G4, PABPC1, PAIP2, PARK7, PARP1, PARP14, PARP9, PARVG, PCM1, PDAP1, PDE4B, PDE7A, PDHB, PDIA3, PDIA6, PEBP1, PFDN1, PFDN2, PFDN5, PFDN6, PFN1, PGK1, PGLS, PHB1, PHF1, PHF11, PIGT, PIH1D1, PIK3AP1, PIK3IP1, PITHD1, PKIG, PKM, PLAAT4, PLAC8, PLCG2, PLD4, PLEK, PLEKHJ1, PLEKHO1, PLIN3, PLSCR1, PMAIP1, PMVK, PNRC2, POLD4, POLR2G, POLR2J, POLR2L, POLR3GL, POMP, POU2F2, PPCS, PPM1G, PPM1K, PPP1CA, PPP1CC, PPP1R12A, PPP1R15A, PPP1R18, PPP1R7, PPP2R1A, PPP2R2A, PRDX1, PRDX5, PRDX6, PRELID1, PRKAR1A, PRKD2, PRMT1, PRPF31, PRPF38A, PRPF40A, PRR13, PRRC2C, PSAP, PSENEN, PSIP1, PSMA2, PSMA3, PSMA4, PSMA5, PSMA7, PSMB1, PSMB2, PSMB3, PSMB4, PSMB8, PSMB9, PSMC2, PSMC3, PSMC4, PSMC5, PSMD12, PSMD13, PSMD3, PSMD4, PSMD7, PSMD8, PSME1, PSME2, PSME3IP1, PSMF1, PSMG2, PTGES3, PTMA, PTPN1, PTPN18, PTPN2, PTPN6, PTPN7, PTPRC, PUF60, PYCARD, PYURF, QRSL1, RAB11FIP1, RAB5IF, RAB7A, RAB8A, RABGAP1L, RAC2, RAN, RAP1B, RASGRP3, RASSF5, RBCK1, RBM3, RBMX, REEP5, RER1, RESF1, RFX5, RGS1, RGS19, RGS2, RHOB, RHOF, RHOG, RIPOR2, RNASET2, RNF166, RNF181, RNF19A, RNF213, RNF5, RNF7, RNH1, RPL10, RPL10A, RPL11, RPL12, RPL13, RPL13A, RPL14, RPL15, RPL17, RPL18, RPL18A, RPL19, RPL21, RPL23, RPL23A, RPL24, RPL26, RPL27, RPL27A, RPL28, RPL29, RPL3, RPL30, RPL31, RPL32, RPL34, RPL35, RPL35A, RPL36, RPL36AL, RPL37, RPL37A, RPL38, RPL39, RPL4, RPL41, RPL5, RPL7, RPL8, RPL9, RPLP0, RPLP1, RPLP2, RPS10, RPS11, RPS12, RPS13, RPS14, RPS15, RPS15A, RPS16, RPS17, RPS18, RPS19, RPS2, RPS20, RPS21, RPS23, RPS24, RPS25, RPS26, RPS27, RPS27A, RPS28, RPS29, RPS3, RPS3A, RPS4X, RPS4Y1, RPS5, RPS6, RPS7, RPS8, RPS9, RPSA, RSBN1L, RSRC2, RTCB, RTF2, RTRAF, S100A10, S100A4, S100A6, S100A9, S1PR4, SAMD9, SAMD9L, SASH3, SCAF11, SCAMP2, SCGB1A1, SCGB3A1, SCIMP, SCP2, SCPEP1, SDHB, SDHD, SEC61G, SELENOH, SELENOT, SELENOW, SELL, SEMA4D, SERBP1, SERF2, SERPINB1, SERTAD1, SETX, SF3B1, SF3B5, SFT2D1, SFTPB, SFTPC, SH3BGRL, SH3BGRL3, SH3GLB1, SH3KBP1, SHFL, SHISA5, SHKBP1, SIT1, SKAP2, SKP1, SLC25A3, SLC25A39, SLC25A5, SLPI, SLTM, SMAP2, SMARCB1, SMARCC1, SMC6, SMDT1, SMIM14, SMIM7, SNAP23, SND1, SNRPA, SNRPB, SNRPN, SNW1, SNX17, SNX2, SNX5, SNX6, SNX9, SOCS1, SON, SP100, SP110, SPAG7, SPCS2, SPI1, SPIB, SPP1, SQSTM1, SRGN, SRI, SRP72, SRP9, SRPRA, SRRM2, SRSF10, SS18, SSR1, SSR3, SSU72, STAT1, STMN1, STOML2, STUB1, STX7, SUB1, SUMO2, SUMO3, SUPT4H1, SYF2, SYK, SYNCRIP, SYNGR1, SYNGR2, SYPL1, TAF1D, TALDO1, TANK, TAOK3, TAP1, TAP2, TAPBP, TBC1D10C, TBCB, TCF4, TCIRG1, TCL1A, TECR, TEX264, TFEB, THEMIS2, THRAP3, TIAL1, TIFA, TIMM13, TINF2, TLE1, TLN1, TMA7, TMBIM4, TMBIM6, TMED9, TMEM109, TMEM14B, TMEM160, TMEM167A, TMEM230, TMEM243, TMEM248, TMEM50A, TMSB10, TMSB4X, TMX1, TNF, TNFAIP8, TNFRSF13B, TNFRSF13C, TNFRSF14, TNFSF10, TNIP1, TNIP2, TOMM22, TOMM7, TOR3A, TPI1, TPM3, TPM4, TPT1, TRA2B, TRABD, TRADD, TRAF3IP3, TRAM1, TRAPPC1, TRAPPC4, TRIM22, TRIR, TRMT112, TSC22D3, TSC22D4, TSLIG1, TSTD1, TTC1, TUBB, TUT4, TWF2, TXN2, TXNDC17, TXNIP, TYMP, UBA52, UBB, UBC, UBE2D2, UBE2I, UBE2J1, UBE2L6, UBE2N, UBL5, UBXN4, UCP2, UFC1, UQCR10, UQCR11, UQCRB, UQCRC2, UQCRFS1, UQCRQ, USP15, USP8, VAMP2, VAMP5, VAMP8, VASP, VCP, VDAC1, VDAC2, VIM, VMP1, VOPP1, VPREB3, VPS29, VSIR, WDR1, WDR83OS, XAF1, XRCC6, YBX1, YIPF3, YPEL3, ZC3H13, ZCRB1, ZDHHC12, ZEB2, ZFAND6, ZFP36, ZFP36L2, ZNF22, ZNF430, ZNF581, ZNF706, ZNF90, ZNHIT3
Column: MCO2-6-e70473-s001.xlsx-Supplementary_Data_39-Unnamed_7

Paper: PMC12685611 (part 3 of 3)
